Paper: PMC12851941
Gene lists read by software from the paper's tables and supplementary files (Rummagene). Names were converted to human gene symbols, whatever the organism studied; row order is not kept.

Column: 41586_2025_10014_MOESM3_ESM.xlsx-Suppl_Table_2_Track_metadata_f-Target_label
Genes (754): ZFP64, ZNF592, PRDM1, RFX3, ZBTB37, ZBTB8A, NFE2, BRCA1, ZNF507, ASH2L, BCLAF1, TRIM24, ZNF780A, NONO, E2F4, ZNF333, POLR2G, ZFP1, ETV1, ZFP37, HIVEP1, GATAD2B, MYBL2, ZNF596, MTERF4, ZFP36L1, KAT7, ZNF585B, MYPOP, ZNF547, ZNF2, TEAD1, NR2C1, SP2, MNX1, ZNF670, ZIK1, ZBTB34, SPDEF, HOXA10, PAXIP1, ZMIZ1, SPEN, YEATS2, HOXB5, DACH1, ZNF280B, POU2F1, DMAP1, ZSCAN29, ZNF281, ZNF48, LBX2, SUZ12, ZNF704, ZNF556, FOXP4, ZZZ3, SNAPC2, HNF1B, ZNF343, ZNF292, TCF3, MNT, DDX20, ZNF646, ZNF181, SIX5, ZNF133, ZNF264, ZNF584, TBX21, ZNF790, SNAPC4, CLOCK, PHF20, ZNF331, TOE1, SRF, ZBTB10, STAT6, PHF5A, EGR1, KLF9, FOXM1, POU2F2, ZFX, NR0B2, SP5, HIC1, COPS2, ZBTB26, ZNF136, ATF3, ZNF816, AGO1, MIER1, RFXAP, ZNF221, ZMYM2, MAFG, KLF7, LCORL, FOXA1, GLI4, XRCC4, ZNF184, SP4, NBN, ZNF600, RBM22, SAP130, ARID4B, HES1, HNRNPL, IKZF1, ZMYM4, ZBTB21, CREB3, EP400, ZNF572, EEA1, FOXC1, RARA, RNF2, ETV5, SSRP1, ZNF503, ZNF230, ZKSCAN1, ZNF710, HMGXB3, CBX5, KLF16, ZNF610, ZNF879, HLF, ATF7-NPFF, CBFA2T2, ZNF687, TAF1, ZNF546, MYOD1, ZNF697, BCL11B, ZC3H8, SCRT2, RFX5, SP7, ZNF441, ZNF680, ZNF274, TBX3, DNMT3B, BATF2, SMAD4, SKI, FOXO1, ZNF282, ZNF691, ADNP, KLF1, SIX1, POGK, ZBTB4, ZHX1, PRDM10, ZNF160, RUNX3, ZNF24, PITX1, ZNF189, ZSCAN9, ZNF598, ZNF225, ZNF644, DNMT1, FOSL2, SUPT20H, HMBOX1, ZNF800, CTCF, MEF2D, ZHX2, ZNF423, REST, SAFB2, DR1, TBX2, NFATC1, NR2F6, ZNF772, THAP9, ZNF446, HIC2, PKNOX1, GRHL2, HNF1A, ZNF44, ZFP82, THAP4, E2F1, ZNF235, ZNF138, ZSCAN5C, POLR2A, FUS, GABPA, MIER2, GLYR1, IRF1, MAX, ZNF589, GMEB2, ZBTB9, POGZ, E2F6, NACC2, ZNF341, ELK4, MITF, ZNF607, RXRA, ZNF121, ZNF18, ZNF777, ZNF616, ZFY, E2F8, ZNF124, SMAD2, LARP7, ZNF329, ELF1, BATF, ZNF451, ZNF398, MBD2, ZNF510, ZNF7, ZFP69B, ZNF224, GLIS1, ZNF543, MTA3, ZXDC, DZIP1, ARID2, U2AF2, RELB, TAL1, ZNF449, RFX1, MTF2, SOX15, CTBP2, ZNF624, ZMAT3, SCRT1, MTERF2, ZNF33B, GATA1, ZNF146, MIXL1, FOXK1, MED1, SMYD3, PBX3, IRF9, ZNF501, TGIF2, HCFC1, KLF4, ZNF175, NFKB2, CAMTA2, USF2, ZNF512, ZNF839, E4F1, AHR, PHF21A, ZNF746, JRK, ZNF619, ZKSCAN8, ZNF205, ZNF337, FOS, SFPQ, SMARCC1, ZNF827, ZNF548, MYOG, SNAI1, TMF1, ASH1L, ARID1B, BRD4, SP3, GATA4, IRX3, CCDC6, ZMYM3, ZNF749, PRDM6, ZFP91, GTF2I, THAP1, ARHGAP35, H2AZ1, XRCC5, SAFB, AHDC1, ZNF778, ZFHX2, SUPT5H, ZNF865, PCBP1, TBL1XR1, VEZF1, BRF2, DPF2, ZNF703, ZNF639, EMSY, ESRRA, CC2D1A, GATAD2A, ZNF652, ZBTB43, ZBTB7B, BRD9, HDAC2, CREB3L1, IKZF2, ELK1, SMARCE1, SOX5, HMGXB4, CEBPG, MTA2, BCL3, DRAP1, ZNF527, MEF2A, NFIC, THAP11, SIN3B, TAF9B, YY2, ZNF485, MLLT1, SRY, ZNF10, MIER3, AKAP8, NKRF, ZBTB20, ZBTB2, MSX2, KMT2A, TFDP1, ID3, ELF3, L3MBTL2, NKX3-1, NFIB, EBF1, BORCS8-MEF2B, ZSCAN20, SIN3A, KLF8, NFYB, ZSCAN30, BAZ2A, ARNT2, ZNF143, ZNF83, FEZF1, JUND, RERE, ZNF483, NFYA, ATF7, GATAD1, SETDB1, ONECUT1, FOXA3, JUN, JUNB, CHD2, SKIL, ZBTB25, CHD4, NCOA2, ELF4, ZNF574, ZBTB33, ZNF232, SPI1, HDAC3, INSM2, CBFB, ESR1, POLR3A, REPIN1, KDM2A, RREB1, TFCP2, RELA, DLX6, MAFF, BMAL1, ZXDB, ZNF34, TOPORS, ZBTB38, TFE3, LCOR, ZNF654, HNF4G, HOXA3, EGR2, NCOA3, ERF, YEATS4, CEBPD, HMGA2, EED, ZBTB6, MZF1, SOX13, ZFP36, ZNF792, POLR2B, ZNF563, GTF2F1, FOXF2, SRSF1, CUX1, OSR2, HMG20B, RAD21, PAX5, ETS1, MLX, ZNF786, ZFHX3, IRF4, KDM1A, STAG1, SMAD5, MTA1, ZNF276, DEAF1, UBTF, NR3C1, ZNF512B, HHEX, FOXP1, HMG20A, POU5F1, KAT2A, MGA, ZNF558, KDM6A, ARID3A, NCOR1, ZNF518A, ZNF776, SMAD3, MED13, HINFP, GLIS2, OVOL1, MXD3, CREB1, ETV4, AFF1, ZNF761, KLF17, GATA3, ARID4A, KLF11, TCF12, ZIC2, ZNF629, THAP7, NFAT5, ZNF324, HOXD1, NRL, EZH2, RBFOX2, ZNF614, ZNF76, TCF7L2, PAX8, HBP1, ZBTB44, SIX4, ZNF317, ZBTB1, ATF2, SMARCC2, GATA2, ZSCAN25, PRDM4, KLF5, THRB, KAT8, RAD51, ZC3H13, ZNF239, RBBP5, NR2F1, ZNF319, NFYC, ZBTB7A, NANOG, MXD1, NFKBIZ, BHLHE40, ZNF394, MXI1, FOXJ3, ZBTB3, POLR2H, BMI1, STAT3, ZBTB48, U2AF1, RCOR2, TRIM22, HLTF, ZC3H11A, ZBTB12, HDAC1, ZNF740, ZNF431, ZNF843, ZBTB39, H3-3A, FOXJ2, WIZ, ZNF605, ZNF782, ZNF318, ZNF219, ZNF552, ARNT, ZNF3, PPARG, ZNF197, CHD1, NFRKB, NCOA1, HDGF, KDM3A, CXXC5, ZNF395, MEIS1, ZNF444, CEBPB, TOX4, ONECUT2, KDM5B, NAIF1, ZBTB11, ZNF567, SMAD1, PRDM15, MYB, CBX3, BCOR, BACH1, SMARCB1, WT1, NFIA, IRF5, PBX1, PML, ZNF362, MAFK, GZF1, AFF4, NR5A1, ZSCAN4, NFATC3, NFE2L1, ZC3H4, ZBTB14, ZNF366, SYNCRIP, PATZ1, ZNF511, PRMT3, HOXB7, TP53, ZNF391, NEUROD1, NR4A1, RBPJ, ZBED4, KLF6, E2F5, ZBTB17, ZNF430, SP1, ZNF263, CREM, ZNF747, GABPB1, ZNF460, NFIL3, ZNF275, NRF1, ZNF724, KLF10, KDM4B, ZNF580, ZNF280D, ZBED1, FOXK2, ZNF426, HMGA1, FOSL1, TEAD4, AGO2, CTBP1, MEIS2, NR2F2, ZNF462, GTF2E2, KMT2B, GPBP1L1, EHMT2, KLF12, ZNF217, HES4, NFE2L2, HOMEZ, ZNF664, NR5A2, LIN54, SMARCA5, ZNF414, EP300, PHF8, ZGPAT, MAZ, REL, ZNF157, ZEB2, RCOR1, ZSCAN31, BCL11A, ZNF784, SOX6, USF1, ZSCAN5A, ZNF316, HOXA5, HOXA9, NELFE, ZNF692, IRF2, FOXQ1, DMBX1, CSRNP1, PROX1, IKZF5, ZNF561, SALL2, LEF1, TFAP4, ZNF768, ZNF770, MYNN, THAP12, MCM5, TAF7, ARID5B, ZNF207, ZNF891, ZBTB42, NR0B1, ZNF526, ATF1, ZNF878, FOXA2, IKZF3, GFI1, HNF4A, TCF7, ZNF766, RB1, ISL2, ZNF148, ZBTB40, THRA, ZNF350, ZSCAN22, ZNF579, ZNF609, SMARCA4, CBFA2T3, CBX1, BCL6, CEBPA, SMAD7, TFDP2, FOXO4, SMC3, DIDO1, TBP, ATF4, KDM5A, RBM17, ZNF407, ZNF660, FBXL19, TARDBP, ZNF564, YY1, TRIM28, ZNF142, ZNF335, SRSF9, ZNF623, STAT5A, CHAMP1, RXRB, RFXANK, ZNF513, ZNF709, MYC, TIGD6, ZFP90, MXD4, ZNF384, ZSCAN21, SALL1, MBD1, ZNF12, PBX2, ETV6, ZEB1, ZNF608, ZNF134, TSC22D2, NR2C2, GMEB1

Column: 41586_2025_10014_MOESM3_ESM.xlsx-Suppl_Table_10_CAGI5_CellType_M-locus
Genes (14): SORT1, TERT, HBG1, LDLR, GP1BB, MYC, HNF4A, MSMB, ZFAND3, HBB, PKLR, F9, IRF6, IRF4
